Gene lists read by software from the paper's tables and supplementary files (Rummagene). Names were converted to human gene symbols, whatever the organism studied; row order is not kept.

Genes (89): ITGAV MYT1 RPLP0 CDC42BPA SEMA3G IGF2BP1 SMAD4 EIF4G2 NOTCH2 CNTFR ZNF512B MED1 BRCA1 SLC38A1 ROBO1 FAS ACTB CFH KLF7 B2M SBSPON TRAF6 KPNA6 SORT1 DNPEP STC1 LRRC15 CD40LG CEP170B DLST FLOT2 IRAK2 RABGAP1 GAPDH STX3 TDRKH HPRT1 ELAVL1 LIN7A BRCA2 DELE1 MMP16 VAT1 IRAK1 FBXO28 FRYL BCORL1 PPP2R3A GOSR1 HNRNPD FBXW2 STRBP PM20D2 STAT1 CUX1 FADD ERBB4 SH3GL2 ATG12 PSMD3 ZNRF3 GAS7 USP47 NUMB SLC2A3 ZFYVE1 BCL11A CSF1R DOT1L TANC2 VBP1 CASK TAF9B CD80 RUNX1T1 PHOX2B CLCN4 KDM2B BTG2 USP3 ARL5B ADAMTS3 ESYT2 NOVA1 CELF3 TLN2 ARL8A ADARB1 SLC10A3
Column: ppat.1006611.s007.xlsx-Sheet1-Gene_Symbol
Caption: proven or predicted to be regulated by hsa-miR-146a-5p. As shown in Fig 7B and **S2 Table**  Differentially expressed mRNA in the miR-146a-/- HT-29 cells by real-time RT-PCR assay using human miR-146a targets RT2 Profiler PCR Array.(XLSX)  Click here for additional data file

Paper: PMC5614653
